Paper: PMC9669968
Source: Rummagene, which extracts columns of genes from supplementary tables. Genes are given as human symbols even where the study used another organism, and not in the table's order.

Column: Table_1.xlsx-Sheet1-Supplementary_Table_1_List_of_genes_for_the_three_AR_signatures_generated_by_the_study; Table_1.xlsx-Sheet1-Unnamed_1
Caption: the samples were used as input. The genes of these signatures were listed in **Supplementary Table 1**  Click here for additional data file
Genes (68): CCDC18, TK1, DTYMK, PIMREG, PLK4, FANCI, RANBP1, RANGAP1, MCM7, RFC2, VRK1, BTN3A3, WDHD1, NCAPG, BRCA1, PARPBP, DSCC1, DYNC2I2, BRIX1, TACC3, MAD2L1, RAD51C, CDCA5, NCAPH, MKI67, CIP2A, BRCA2, RFC5, NUSAP1, E2F8, CHAF1A, TTK, DHFR, LYPLA1, ESCO2, RFWD3, ARHGAP11A, PA2G4, NUP35, KNTC1, DBF4, AP1S3, BUB1B, BRIP1, TIMELESS, CCNE2, CDCA2, UCHL5, ALYREF, AURKB, MCM8, TMPO, NDC1, PCLAF, RAD51AP1, CENPW, CENPM, CDK1, ORC1, FANCD2, MNS1, CDT1, AFG2A, KIF15, ANLN, CDC7, MCM2, CCNA2

Column: Table_1.xlsx-Sheet1-Unnamed_3
Caption: the samples were used as input. The genes of these signatures were listed in **Supplementary Table 1**  Click here for additional data file
Genes (56): MYBL1, PLA2G5, PER1, TSKU, CEBPD, ZBTB10, ADRA2A, PCSK5, HS3ST1, CHRDL1, TCIM, KLK15, KLHL29, CDK6, RAB27A, NDRG1, PARVA, MNMIP1, RARB, MMRN2, IRS1, ADPRM, GCLC, MICAL1, GPC6, KLF4, CDKN2B, AGAP4, FAM107B, FRMD4A, DIPK2A, PTPN21, PRKCA, DNAH7, MEIS1, CENPN, GLUD2, TRIB2, TDRD9, SGK1, TMEM121B, ZBTB8A, GSTT2, TLNRD1, CRISPLD2, DNAJB9, KLK4, PCTP, SYNJ1, FSBP, KLF5, FOXD4, SCRG1, BCAP29, KCND2, APOD

Column: Table_1.xlsx-Sheet1-Unnamed_4
Caption: the samples were used as input. The genes of these signatures were listed in **Supplementary Table 1**  Click here for additional data file
Genes (57): MYBL1, PCSK5, TLNRD1, PLA2G5, AGAP4, PARVA, GCLC, SCRG1, GLUD2, PCTP, RAB27A, ZBTB10, ADPRM, KLF5, PRKCA, MEIS1, TMEM121B, PTPN21, FSBP, CEBPD, KLF4, CRISPLD2, CDK6, PER1, FOXD4, BCAP29, CDKN2B, GPC6, TSKU, DNAJB9, SYNJ1, TDRD9, CHRDL1, KLK15, DNAH7, GSTT2, IRS1, KLHL29, FRMD4A, MMRN2, CENPN, APOD, NDRG1, MICAL1, DIPK2A, ZBTB8A, HS3ST1, TRIB2, SGK1, KLK4, CHN2, RARB, KCND2, TCIM, MNMIP1, ADRA2A, FAM107B

Column: Table_1.xlsx-Sheet1-Unnamed_7; Table_1.xlsx-Sheet1-Unnamed_8
Caption: the samples were used as input. The genes of these signatures were listed in **Supplementary Table 1**  Click here for additional data file
Genes (27): UGT8, CDC7, SLC19A1, MCM5, PSMG4, CTPS1, RUVBL1, SLC29A2, MYB, FAM81A, HYDIN, PLA2G4A, GAL, ALDH1B1, CDC25A, SLC22A3, TAF4B, PPARGC1B, NUP35, SLC22A2, PLP1, FJX1, MAP2K6, RANBP3L, RUNX2, TRPM2, CHRM5
